Paper: PMC12314382
Source: Rummagene, which extracts columns of genes from supplementary tables. Genes are given as human symbols even where the study used another organism, and not in the table's order.

Column: mmc1.pdf-0-Unnamed_4
Genes (20): ALK, BRAF, CD274, CD74, ETV4, ETV5, ETV6, EWSR1, EZR, FGFR1, FGFR2, FGFR3, NRG1, NTRK1, NTRK2, NTRK3, RAF1, RET, ROS1, RSPO2

Column: mmc1.pdf-5-Unnamed_1
Genes (45): ADA, ADGRG1, ANGPT1, CA9, CCL13, CCL19, CCL2, CCL4, CCL7, CCL8, CD244, CD28, CD4, CD40, CD40LG, CD8A, CRTAM, CXCL1, CXCL11, CXCL8, CXCL9, EGF, FASLG, FGF2, GZMH, IL18, IL1A, IL2, IL33, IL6, IL7, KDR, KIR3DL1, LGALS9, MUC16, NOS3, PDCD1, PDGFB, PGF, TEK, TGFB1, TNFRSF9, TNFSF10, TNFSF12, TNFSF14

Column: mmc1.pdf-5-Unnamed_2
Genes (39): ADA, ADGRG1, ANGPT1, CA9, CCL13, CCL19, CCL2, CCL4, CCL7, CCL8, CD244, CD28, CD4, CD40, CD40LG, CD8A, CRTAM, CXCL1, CXCL11, CXCL8, CXCL9, EGF, FASLG, FGF2, GZMH, IL18, IL2, IL33, IL6, IL7, KIR3DL1, NOS3, PDCD1, PGF, TEK, TNFRSF9, TNFSF10, TNFSF12, TNFSF14

Column: mmc1.pdf-6-IL15
Genes (48): ANGPT2, ARG1, CASP8, CCL17, CCL20, CCL23, CCL3, CD27, CD274, CD5, CD70, CD83, CSF1, CX3CL1, CXCL10, CXCL12, CXCL13, CXCL5, DCN, GZMA, GZMB, HGF, HMOX1, ICOSLG, IFNG, IL10, IL12A, IL12B, IL12RB1, IL13, IL4, IL5, KLRD1, LAG3, LAMP3, LGALS1, MICA, MICB, MMP12, MMP7, NCR1, PDCD1LG2, PTN, TNF, TNFRSF12A, TNFRSF21, TNFRSF4, VEGFA

Column: mmc1.pdf-6-IL15_1
Genes (42): ANGPT2, ARG1, CCL17, CCL20, CCL23, CCL3, CD27, CD274, CD5, CD70, CD83, CSF1, CX3CL1, CXCL10, CXCL12, CXCL13, CXCL5, DCN, GZMA, GZMB, HGF, HMOX1, ICOSLG, IFNG, IL10, IL12RB1, IL13, IL4, IL5, KLRD1, LAG3, LAMP3, MMP12, MMP7, NCR1, PDCD1LG2, PTN, TNF, TNFRSF12A, TNFRSF21, TNFRSF4, VEGFA

Column: mmc1.pdf-7-Unnamed_1
Genes (47): ADA, ADGRG1, ANGPT1, CA9, CCL13, CCL19, CCL2, CCL4, CCL7, CCL8, CD244, CD28, CD4, CD40, CD40LG, CD8A, CRTAM, CXCL1, CXCL11, CXCL8, CXCL9, EGF, FASLG, FGF2, GZMH, IL15, IL18, IL1A, IL2, IL33, IL6, IL7, KDR, KIR3DL1, LGALS1, LGALS9, MUC16, NOS3, PDCD1, PDGFB, PGF, TEK, TGFB1, TNFRSF9, TNFSF10, TNFSF12, TNFSF14

Column: mmc1.pdf-7-Unnamed_2
Genes (40): ADA, ADGRG1, ANGPT1, CA9, CCL13, CCL19, CCL2, CCL4, CCL7, CCL8, CD244, CD28, CD4, CD40, CD40LG, CD8A, CRTAM, CXCL1, CXCL11, CXCL8, CXCL9, EGF, FASLG, FGF2, GZMH, IL15, IL18, IL2, IL33, IL6, IL7, KIR3DL1, NOS3, PDCD1, PGF, TEK, TNFRSF9, TNFSF10, TNFSF12, TNFSF14

Column: mmc1.pdf-8-CD274
Genes (46): ANGPT2, ARG1, CASP8, CCL17, CCL20, CCL23, CCL3, CD27, CD5, CD70, CD83, CSF1, CX3CL1, CXCL10, CXCL12, CXCL13, CXCL5, DCN, GZMA, GZMB, HGF, HMOX1, ICOSLG, IFNG, IL10, IL12A, IL12B, IL12RB1, IL13, IL4, IL5, KLRD1, LAG3, LAMP3, MICA, MICB, MMP12, MMP7, NCR1, PDCD1LG2, PTN, TNF, TNFRSF12A, TNFRSF21, TNFRSF4, VEGFA

Column: mmc1.pdf-8-PD-L1
Genes (41): ANGPT2, ARG1, CCL17, CCL20, CCL23, CCL3, CD27, CD5, CD70, CD83, CSF1, CX3CL1, CXCL10, CXCL12, CXCL13, CXCL5, DCN, GZMA, GZMB, HGF, HMOX1, ICOSLG, IFNG, IL10, IL12RB1, IL13, IL4, IL5, KLRD1, LAG3, LAMP3, MMP12, MMP7, NCR1, PDCD1LG2, PTN, TNF, TNFRSF12A, TNFRSF21, TNFRSF4, VEGFA
